Paper: PMC10079075
Gene lists read by software from the paper's tables and supplementary files (Rummagene). Names were converted to human gene symbols, whatever the organism studied; row order is not kept.

Column: pone.0284089.s001.xlsx-Sheet1-Gene_Symbol
Caption: genes (n = 1899) were downloaded from GeneCards (https://www.genecards.org) prior to March 18th, 2022 (**S1 Table**)  1899 Mitophagy-related genes.(XLSX)  Click here for additional data file
Genes (1851): GABRA5 PRKCB RPS15A NBR1 NR4A1 SCN1A TMEM237 EIF2AK1 INA BCLAF1 IL1B SRSF4 PLAGL2 MAP3K12 MDH1 ESYT1 UBE4B S100A7 PAAF1 S100A9 H3C4 STAM UFM1 MTX2 MCU DHX8 IGF1 GLRX5 EIF3A KIFC1 SIAH3 HK2 ATG14 RNF34 IGF2BP2 MAPK9 RUVBL1 COL5A3 TOLLIP PSMC6 ERCC8 GBP2 ILF3 PPY STX8 ZYX IGF2BP3 PCBP1 RPL3L TRIM44 RPL18 PEG3 HHAT TOM1 SESN2 GLS2 RBBP4 PRPF19 EIF4B STK32A TMPRSS5 E2F1 HNRNPU ARMCX2 SS18L2 UBC PSMA4 SNTG1 ZUP1 NMUR1 ATIC RPN2 PRPF31 FOXL2NB KCNQ1 H4C11 CALML5 CHD4 SLC25A11 GMPS PFN2 RBX1 EIF4A3 GSDMA MRPS18B HSPA8 H2BC13 SREK1IP1 CHMP3 PLD2 FUT8 GAN CYB5B SLC1A4 ARHGDIA IPO9 ERBB2 UBR5 ZC3H13 FAM13B TOMM6 MET PFKFB3 IDH3G CILK1 OSTF1 POLR3A DNAJB12 H1-3 H3C3 CDC20 PRKCD H2BC5 DKKL1 PCM1 RET KIF1C CDSN THRAP3 MCM3 HIF1A ECD NUMB ERICH2 ACTG1 YPEL5 H2BC3 GAK RANBP2 CLIP3 PSMA1 DIABLO NLRP3 FKBP8 XRCC6 IL24 NPC1 ADAM17 NEFM ZNF746 PRKCA MDK PRICKLE2 CHMP4B ARCN1 UBXN1 UQCRC2 RAB39A PDCD6IP USP30 CCZ1 NDE1 RRP15 IL6 SPRY2 CHMP2A PPP3CA MITF WDR26 MRPS22 P4HB KCNH3 MAP2K1 DDX41 TNFRSF1A MTIF3 ELAVL1 SEC24A HSPG2 NLRX1 PRKAA1 PDE4D MAPT LARP7 DDX5 SRSF1 RPL22 SPDYA PSMB4 TIMD4 RCC1 TAF9B AIMP1 MGRN1 SLC35C1 CAPN5 PLD6 IRF2BP2 SREBF2 CASQ2 MFN1 SREBF1 PRSS1 MYC P2RX7 USP35 SEPTIN9 NEFL JMY SRSF3 CTSD TUBA4A TMED9 VPS13D LRPAP1 MAP1LC3C BAD PDK2 AKT3 CETN1 MYBBP1A MAPK10 ARIH1 CALCOCO2 NPEPPS RPL24 PRP4K PLP1 MSTN CUL1 PDK4 SMC4 RAB10 SATB1 PSMD8 FUBP1 TMEM120A SKP1 FANCG H2AJ ATR PPP1R12A CBX3 CCT8 RPS27A RAD23B MAP1LC3B2 MAOA RAI14 PLS3 HES1 C11orf16 GLUL ORC3 HDAC3 FLNC TAB2 C4A PRKACB TPI1 ITGB4 H1-2 SPCS2 GOT2 FCF1 TBK1 CYB5R3 AKAP19 MDH2 TSLP HSD17B10 UGCG RPL26 BBC3 COXFA4L3 CSNK1E INPP5K MFN2 GNE SON H2AC4 DHCR7 TUBB4B MRPL52 CYB5R1 KIAA1671 ACTA2 RPL11 HYOU1 UBAP2 PSMD13 TUBA1B ANXA5 TOMM5 SIRT5 PRKAB1 RPL36A CHCHD2 MTFR1 ALDOA PPHLN1 C1QBP ZC3H14 HADH EPG5 NEK1 MIF SNRPA GLIPR2 BRIX1 GATAD2A SUCLA2 TDRD12 HPS4 ACTG2 CACYBP PRAME SND1 DNAJC7 FXR2 KRT6A GNLY APOL1 TFE3 EEF1A1 PYCARD LSM4 SFXN1 TOMM40 MDM2 COA7 WDR45 COX6B1 RPS27 EDC4 WDR18 CSE1L NUP210 CNP PPARG TBC1D17 UXT APTX TGM3 ACACA SLC6A1 CKB TRAF2 SLC25A26 HSPA2 SNX33 PRKCG DDX10 ASPSCR1 HNRNPL RCAN1 TXLNA TCF25 SRSF10 NANS AKAP1 CLPP PLOD2 NPC2 PSMD11 MAP1S TPM4 OCIAD2 MED27 RPS19 GPER1 PIWIL3 CPT1C SPECC1 MRPS7 CPT1A DSP ZNF189 CEBPZ ATP1B1 MRPS2 EIF4A2 RFWD3 S100A8 CLDN7 MPRIP GRN MIEF2 IFT74 BET1 TEC NDUFA8 VAPB ALB MYLK HPF1 ACTL6A PSME1 SAE1 H4C1 PRKACA RPL29 PAFAH1B1 BNIP3L RNF14 SMAD4 S100B HAX1 TMEM203 CTPS1 TIMM44 CAMK1 IAPP GPKOW S100A13 AR HDAC6 ZBED3 CDC37 MAGEE1 CALU PRKG1 CLPB HNRNPAB ZCCHC17 SIRT1 CCNE2 FLNA CDK5RAP1 EPPK1 PLEC FCGR3B IL13RA1 KRT15 CCBE1 RPL5 TP73 ASPHD1 ABCB1 PI4KB SMOC2 KAT2A TEX10 TSGA13 MST1 SCO2 SRRM1 AURKA H2AC18 FBP1 SPATA4 CEP55 PSAT1 HEATR3 ATG101 ACOT8 ATAD3B S100A16 STOM CCDC88C EMC6 IST1 MUL1 TUBG1 MNDA DUSP22 SH3GLB1 YWHAG MRPL18 TIGAR MYH10 ATG9A EIF5B SRRM2 POLDIP2 HNRNPF RSL24D1 WBP11 TSPO SYNJ2BP SF3B2 ACSM3 RAB5B ACVR1 EIF3C NUP93 MICOS13 RPS2 SNRPB HADHA MARK3 USP14 LMNB1 RBM33 FLT3 HSPA6 CLUH IMMT SSB TPD52 SRSF2 VPS13C HSP90B1 MAPK1 MMP8 MYO6 BCL2 ACSM6 CPEB4 CCND1 TERB1 MTARC2 RDX BAG6 IRGM RPS18 PPP1R21 AK2 BST2 FUS GEMIN2 PPARGC1A HPR RWDD4 TAX1BP1 HDHD5 MRPL49 STAT6 WIPI1 KIAA0232 ATP6V1G1 ZNF804B PGAP4 ALDH7A1 APP PLA2G6 FGF7 PSMD9 EPHB4 STOML2 H2AC25 RRP12 CHCHD3 SAMHD1 APLNR UFC1 RAC2 CAPS HNRNPCL1 AKIRIN2 CASP8 GDAP1 RNPEP USP15 BNIP3 TNF FOS LIMK2 RBCK1 GPC1 MRPS31 TMEM128 RAN ZFYVE16 PSMB5 CLINT1 NEXN LARP1 CLN8 A2M SIRT4 H2BC26 SIAH1 TARDBP BCL2L1 FIS1 HK1 ZNF787 ABCF2 TUBA8 NUMA1 PUM2 RPL4 TMEM147 NPHP1 TAFAZZIN PHB2 CREB1 ZNF593 CHAF1B H2AC7 PELO EDC3 MRPL13 LRRFIP1 SRCIN1 PPM1K VGF HSPA1B ADRM1 YBX3 SLC25A6 LENG9 ADAMTS7 NME1 PSMA7 WDR75 PNRC2 RPL10 UTRN PI4K2A UBE2G1 ACTN4 KCTD14 EZR EFTUD2 SMC1A SLC25A24 SCRN1 SHMT1 SBSN RMC1 DNAJC3 FANCA PSMB6 GDI2 SNPH CORO1C ATG9B RPL30 AMBRA1 SYNGR2 MCM4 COG1 FAM20B PDIA4 LMAN1 HNRNPC MAPK11 ASB2 NTN4 CFAP300 TUBB4A EPHB3 H2AZ2 REEP4 SEC22B PLSCR1 MTUS1 ZNF462 ACSL4 MBNL1 CLHC1 MYOM1 STUB1 SLC25A3 RGS22 ISG15 SLC3A2 GPI PSMD5 ATG2A SLC22A3 NKAP LRRC8E BAK1 UQCRFS1 EEF1D SRP68 MSRB2 EMD PIGY PSMB3 DPYSL5 UBE2J2 PPFIA3 PFN1 ZFYVE21 RBIS ATG7 RPL27 GPHA2 H2BC21 HUWE1 GDF5 DDX47 HAND2 DSG1 ACAA2 HTRA2 H2AC14 MAK PPP2R1A SLCO1A2 RPS16 ATP5F1A BAG3 P2RY4 HSPA1L NONO RDH13 TUBB2A BCL2L2 CHUK ANP32E KEAP1 HILPDA MRPS23 EPHA3 RPS3 PRKAA2 LMCD1 CD163L1 MAP3K7 NIPSNAP1 MCCC2 FABP1 NF2 PSMC3 RPL9 RORB MIS18BP1 RBM23 SERPINB10 LAMP2 SAR1A ATG5 UGDH KMO TRPC4 MSN YIPF6 DCN ALKBH3 KCNAB1 PRKAB2 CORO1A STK4 ATG13 IL9R RPL6 FANCC REP15 SFRP4 SELENOI PRDX6 MYO9A CPA3 LDHA DNAJA1 AIFM1 AKR1B1 CASC3 TMEM14A KRT6C PSMA3 LMNA RAB5A SNCA PIK3CA ADH5 RACGAP1 LRRC20 PIM2 LMNB2 TOMM20 UBE2M IARS2 OSCP1 RBM18 TBC1D15 HMGB2 LRRK2 MAGED1 ATF5 PDHA1 GNL2 MOB3C NME2 PDCD7 SDCCAG8 SH3GLB2 CHDH SLC39A1 SUMO2 BANF1 ATG12 ITGA6 TOMM70 MIS18A KCNK3 ATM UBB RABAC1 DHRS2 IL7 MTARC1 RFC1 RUVBL2 SEC16B TC2N HAPLN1 STYX UBA5 GBA1 SRPK3 AMOT H2AC20 KHDRBS1 PSMC4 ACSL3 THAP11 UBXN6 HSDL2 PKP2 AKT1 DNAJC30 CCT6A JUP DOCK8 H2AC1 SRP72 RPS24 FAM131B CD55 SNRPB2 IQGAP1 LRRC46 UBQLN2 CYC1 RACK1 ARL6IP5 MARK2 FKBP4 CALR C1orf115 PIK3C3 NAA16 PRMT5 NPLOC4 MEST PPM1G ABL1 EPHB2 RAB7A REEP5 ACVR2B PABPC3 BUB1B LGALS3BP APOBEC4 ATP5IF1 CLOCK TKT PINK1 TUBB6 H3C8 RTN4 MTPAP PDK1 MAP2K2 RPL35 CPAP APOE LYAR DNAJA2 RIMOC1 FMOD BAG5 CAV1 STX17 NDUFB9 CAMKK2 BAG4 GMCL2 ZKSCAN8 NAGA RPS11 NPM1 OPTN TUBB GIGYF2 MTERF3 SERBP1 WDR77 ASNS NUP155 MYBPC1 SCARA5 PGK1 CAD SUPT3H PRKCI GGCT CLPX RPL17 TCHP CHKB RALB MYO5C ATG4C RPS26 IL10 NUFIP2 H2BC15 TMEM39B OBSCN PRRC2C ACTRT1 STARD7 CNOT4 BOK SPTBN2 TUBA1C IGF2BP1 ARF1 TMEM150B RPS7 RNASE2 ULK2 LUZP1 TOMM22 GMIP BCKDK TOMM7 GCNT2 NOP58 SUPT16H MAPK8 H2BC17 ATG4A SIRT3 UBE2V1 DHFR CGN IL6R RAD23A DHX38 DST PHYHIP PRPF40A ALDH2 DDX3X MYCN GGA2 KPNA5 CASP14 H2BC14 NTPCR COX8A HMG20B UBE2D2 ATP1B2 SMURF1 NDUFS1 LMO7 PRKN SNIP1 SGTA RPL26L1 PARP2 PLP2 H3C10 MARCHF5 MTCH2 HDGF FUNDC1 ACSL1 CCL2 PSMB8 NDUFS4 NTHL1 IRS4 ATP5PO SNRNP200 CALCB DNAJC11 ATP2A2 GOSR1 U2SURP SRSF7 DDX17 ACIN1 FUNDC2 FBXO7 CHD6 SLC37A4 GLS PHB1 IRF3 TMOD2 CCT3 DTWD2 AKR1E2 MRPL3 UQCRC1 RPL8 U2AF2 WDR46 PNOC BLK MYO1B RPL10A DHX15 BRCA1 REEP2 P2RX5 CYCS CRNKL1 MT-ND1 EIF4G1 PEX3 IPPK SFR1 CILP2 IHO1 PSMA6 STK3 NDUFA10 SHC1 MICALL2 H3-3B PRELID3A FOXO3 RPL23 BECN1 PGK2 MAP1LC3B PSMB1 HSP90AA1 ARIH2 RCN2 SQSTM1 SPAG9 VCL GANAB H2BC11 C1orf105 MIEF1 SUCLG2 PGAM5 DYNC1I2 RNF103 UBE2A PRKDC PACS2 TRIM28 IKBKB UBE2D3 PALM2AKAP2 NAA10 PFAS PAK6 THOP1 YWHAQ IFNL3 PNO1 NVL KRT18 KLF4 VDAC1 MTX1 TPM3 PMPCB TECRL CCT2 UBE2E1 DNAAF2 AMY2B ERAL1 SPG21 ABCF3 RRP1 EIF3L THAP7 NBN ZNF574 PUSL1 NFKB1 HMGCS2 UBE2E2 AMFR MYO1C VPS16 RMDN3 CCT5 LIMA1 NACA MARCKSL1 DHX40 GORAB LGALS1 LTV1 NFIC POLRMT TP53INP1 EIF2S1 ZDHHC8 UBE2O FTMT PHLDA1 H3C11 DYNC1H1 LETMD1 PDGFB SLC25A1 TEAD4 FBXL2 CCN2 CLEC16A PRKCSH MON1A TP53 FN1 TRAP1 PRRC2B MTA2 TCP1 CCDC60 RHOT2 APOO TUBA3D ACTBL2 ATP2B3 MRPS10 NAT10 MUCL3 MPP3 FARSB EEF1G UBE2N HSPA1A MTFR2 MT-ND4 MEX3C ATP1A1 TGFB1 PTCD3 KIAA1586 PA2G4 LRRC17 RAB1B IMPDH2 RPL19 SART1 SOD2 H3C6 MUTYH TMED10 IL4 ARAF PSMD4 KRAS RPS20 CDC34 SLC35B3 BCAP31 CSNK2A1 CKAP2 GRK6 RPS9 MRPS27 GPR26 H3C12 CTTN HSPA4 SLC7A6OS HTATSF1 USH1C TNIK NDUFV1 VAT1 DPF3 ATP5F1C MISP OPA1 CNTNAP4 PNN NOP56 TREM1 JADE2 KHSRP ZNF681 MGST2 LGALS7 ATRIP ATP13A2 GFAP NCDN RPS6KA3 CXCL12 DBT ARL8B MMP13 HADHB KRT73 SRM MFF ACO2 MBD5 MYH11 CDKN2A MATR3 MTNR1B USP36 TRAPPC12 PSMD2 ZBTB44 USP8 FZD5 CDK10 MCL1 KPNB1 SLC17A9 SLC25A36 MCM5 SDHA CISD1 UBA1 SPECC1L VPS11 UBL4B TACC3 MS4A4A KHDRBS3 SEC61B RHOU DSC1 H1-0 LRPPRC PPP1R18 RBM15 UCHL5 CLVS1 RPS14 XBP1 RBMX MAP2K7 OSBPL5 AHNAK NADSYN1 TMEM11 MRE11 UXS1 ACLY SNCAIP BOC AGPS MAOB CCDC186 PNPO IGF2R PHAF1 TRPM2 ARMC1 PPIA WSCD1 AK8 RPL7A IFT88 FBL CD44 NRG1 FGF13 HMGB1 PGRMC2 H2AC11 SEMG1 GABARAP FANCL CALM1 XIAP APLN PABPN1 TIMM23 ZFYVE1 MRPS15 SPATA18 ZNF185 PTPRN INKA2 DNM1L TXNIP GSN REEP3 RGS17 NRF1 TUBB1 ITPKC DNAJA3 ATG16L1 CDC40 GARS1 NUDT16L1 ATG4D MAPK14 SNX3 RPL27A HDLBP DHX9 VDAC3 SCN5A MPG CEP112 CANX SCO1 MAGED2 PABPC1L ST13 TEX38 RBM27 RBBP7 PDE12 HEATR6 HSF2BP KIF12 TRIM32 KDR RBM14 E2F3 RNF121 NUPR1 ATAD3A PRPF6 TXN ALKBH5 H2BC12L IFIH1 DIS3 RPLP0 PSMC1 NDUFB10 TDP1 PHGDH GABARAPL1 GPM6B ZC3H15 SLC1A5 FLG FLG2 BIRC5 CNOT1 RPL14 NOP2 CA7 RASD2 EIF4A1 H2AC6 PSMD12 H2BC12 PRDX2 PABPC4 ANGPTL7 SHKBP1 PSMA2 GPAM MT-ND5 IARS1 NFE2L2 ATXN2L UBE2D1 FARSA CSTA OLFML2A GCN1 MRPL21 HNRNPDL ITGAX ERCC6 GART PUF60 RNF41 GSK3A HNRNPA2B1 ELMOD1 PSMD1 ACTC1 H2AC12 UBE2L3 NDRG2 CLU XRN1 QKI CTNNBL1 UFL1 DNAJB6 TPM1 PSMF1 NEDD4 MYLK3 FOXO1 DPH6 CAT CDK2AP1 TOM1L2 SELENOK MYOG RPL22L1 BAX PRKD2 RFC4 HSPA5 HSPB1 SLC18A2 C1orf210 PSMB7 HNRNPD PPIB ACSL5 MAP2K3 EPS15 IDH2 RGS1 CHST3 FGF14 YAP1 COL1A1 RPS6 HMG20A RPL37A MMP2 GABARAPL2 RPL13 ERG28 USF1 HNRNPK PCBD2 ARMC10 PSMD3 RBM8A ATG2B MCM7 YWHAZ FGFR1 PAICS IMP3 DNAJB2 PAK2 ABHD5 OIP5 TBKBP1 CD9 NME4 SMPDL3B AMOTL2 CAPN1 CIRBP IRAK1 TRIB3 DROSHA MRPL27 TBC1D9 MAP2K5 UROD TGIF2 BCAS3 H3C1 COXFA4L2 KCTD3 CLN5 NR4A3 GDI1 TGM2 CHGA FAF1 CKAP4 FBXW7 CCT7 H3C2 MCM6 GSPT1 RPS25 ZBTB17 WIPI2 PSME3 TRPC5 ADRB2 MTHFD1 UBAP2L HNRNPH1 USP10 ODF2L PKM NEDD8 TSC2 PSMD6 HNRNPH3 UBL5 GAPDH SF3A1 CLTC EEF2 IKBKG UBE2E3 TMEM107 RPL21 FXR1 UBE2G2 FANCF ACTB MOV10 MTSS1 MRM3 ZNF684 KIFC3 CMTR2 ANXA6 PSMC2 LIMCH1 TRAF6 AATF CSNK2A2 MAPK15 TANK DAAM2 OR13C4 TBPL1 ATG4B ENO2 KRCC1 APEX1 CFL1 AKAP14 RNF20 CA2 DDX21 MRPS14 OMA1 GPD2 GAS2 RPL7 MYL12A MEF2D MLLT3 TUFM STING1 YIPF1 RPS3A CHCHD10 MRPL12 SMARCD1 OCIAD1 TFEB ANXA2 RADX STX10 PIEZO1 HNRNPA3 C9orf72 SUGP2 VAPA SACS ZNF688 EIF3B SHARPIN WHAMM SLC25A13 RPS12 MOB3A IGH VPS37A MED22 LARS1 TLN1 CDKL2 SIRT2 HSPD1 RABGEF1 KLHL9 LCN1 MSH6 NR3C1 RHOT1 VARS1 DHX16 NIPSNAP2 H3C7 ULK1 HSP90AB1 HCCS NUCLEOLIN SLC25A46 TECR EPRS1 CXCL9 NFIA TMEM39A GPM6A RALA USP4 USP19 SHROOM3 MON1B INTS7 SF3B1 SYNCRIP PFKP RPL12 SLAIN1 SNAP25 SARM1 STIP1 C1orf35 HRAS DZANK1 RB1CC1 C22orf31 SET CALML3 PIM1 PEMT MPZL1 GLUD1 LEPROT LARP1B WDR6 SHMT2 MAP1A LIMK1 HNMT RBM25 DCD SMC3 ABCE1 VPS13A PPP1CB PPP1R17 PABPC1 BUB1 EWSR1 ZC2HC1C RARS1 MYH9 HNRNPH2 MRPS28 DDX6 ABHD11 MCM2 UCHL1 TRIM31 RBM39 DSG2 EVA1B MAP2K6 MTMR4 MAPRE2 PSMD14 DLAT RPS6KB1 SLC1A3 PTEN VIM PCCA ILKAP SFPQ GNL3 RALY CNOT7 RIMS3 EPAS1 RAB32 NDUFS3 VDAC2 LONP1 WDR24 PSMB10 CHMP2B RPL15 HNRNPA1 UBQLN1 PSMC5 SLC25A4 AK4 FHOD1 STAT2 ENDOG DUSP1 NLRP14 SEC23A DHX29 PCK2 RPSA ATAT1 KARS1 GLRX2 DOCK3 TMEM134 AGK DAP3 RPN1 PRPF8 KCNAB2 AHCY EGFR APOBEC3C KIAA1549L HDAC5 APOOL SLC25A5 BAP1 CD93 VPS35 NDUFS2 TEX29 ZNF326 ZMYM5 GET4 VCP PSME2 BLOC1S1 ATP2B1 HNRNPR NKTR U2AF1 PRDX1 NBPF3 SSBP1 BAG2 MRGPRE WRNIP1 FGF10 MTOR YWHAE UBA52 H2BC9 HGH1 MARCKS ZC3H3 PSMB2 ENO1 CTSK PDE2A ROCK2 DGKZ DDX39B SF3B3 NKD2 FASN ARFIP2 SNRPF MTCH1 MRPL37 TSBP1 SPTBN1 UFSP2 TLR9 ATP5MF NAXE ABLIM3 OR14K1 CSPG5 CHGB H1-4 MRPL41 FLNB SRSF9 ACKR3 BIRC2 RAB5C RETREG1 DDRGK1 BCKDHB FGFBP1 SAMM50 FLOT2 PPAN HNRNPM DISC1 MYO18A PTRH2 TENT5D TDRKH VRK3 PLEKHA1 DRAP1 CDK14 PARP1 CBX1 C4B PSMA5 EEF1A2 CCT4 MAP1LC3A POLR2K SPC24 CHCHD6 RPL23A MIGA2 AFDN LDHB DRAM1 PCBP2 FGFR2 ALAS2 RIPK1 SNRPD1 KCNN3 RPS8 DBN1 PARL PDIA6 PACRG PMPCA MAVS ITPR3 STK38 CERS1 SLC25A19 PEX13 LEPR LRBA TMBIM6 BCL2L13 RPS19BP1 RNF31 ATP6V1A USP33 PRMT1 PSMD10 ALPK1 GADD45GIP1 FYTTD1 CUX1 COLEC12 HCAR1 DNAH14 RPL28 MRPL35 YBX1 RIGI AKT2 RAB35 PIP MRPL28 UBE2Z GSK3B RILP GLCE TBC1D5 HTT HMOX1 ASPH AFG3L2 ACTA1 PARK7 RECQL4 CASP3 KHNYN PCCB SPTAN1 NR2C2 TLE3 FABP5 HSPA9 MYO19 FUBP3 TFRC H2BC18 C5 ARMCX3 PSMD7
